Source: Rummagene, which extracts columns of genes from supplementary tables. Genes are given as human symbols even where the study used another organism, and not in the table's order.

Genes (521): ACE2, ACKR1, ACKR2, ACKR3, ACVR2A, ADCYAP1, ADGRG5, ADGRL1, ADGRV1, ADIPOQ, ADM, ADORA1, ADORA2A, ADORA2B, ADORA3, ADRB2, AGRP, AGT, ALOX5, ANGPT2, ANXA1, APELA, APLNR, APP, ARTN, ASGR2, AVP, AXL, BDNF, BMP10, BMP2, BMP7, BMP8B, BTC, BTLA, C3, C5, C5AR1, CADM1, CADM3, CALCA, CALCB, CALCR, CCK, CCL1, CCL11, CCL16, CCL19, CCL2, CCL21, CCL22, CCL24, CCL25, CCL3, CCL4, CCL4L2, CCL5, CCL7, CCL8, CCN6, CCR1, CCR10, CCR2, CCR3, CCR4, CCR5, CCR6, CCR7, CCR8, CCRL2, CD160, CD1D, CD2, CD200, CD226, CD27, CD28, CD40, CD40LG, CD44, CD46, CD47, CD48, CD52, CD55, CD6, CD70, CD72, CD74, CD80, CD8A, CD96, CD99, CDH1, CEACAM1, CEACAM5, CEACAM6, CEACAM8, CER1, CGA, CHRNA7, CLEC2B, CMKLR1, CMKLR2, CNR2, COL10A1, COL11A1, COL11A2, COL12A1, COL13A1, COL14A1, COL15A1, COL16A1, COL17A1, COL18A1, COL19A1, COL1A1, COL1A2, COL20A1, COL21A1, COL22A1, COL24A1, COL26A1, COL27A1, COL28A1, COL2A1, COL3A1, COL4A1, COL4A2, COL4A3, COL4A4, COL4A5, COL4A6, COL5A1, COL5A2, COL5A3, COL6A1, COL6A2, COL6A3, COL6A5, COL6A6, COL7A1, COL8A1, COL8A2, COL9A1, COL9A2, COL9A3, COPA, CORT, CRH, CRHR2, CRTAM, CSF1, CSF1R, CSF2, CSF3, CSPG4, CTLA4, CX3CR1, CXADR, CXCL1, CXCL10, CXCL11, CXCL12, CXCL13, CXCL17, CXCL2, CXCL3, CXCL5, CXCL8, CXCR1, CXCR2, CXCR3, CXCR6, DLK1, DLL1, DLL3, DLL4, DPP4, DSC1, DSC2, DSG1, DSG2, EDA, EDN2, EFNA1, EFNA2, EFNA3, EFNA4, EFNA5, EFNB2, EGF, EGFR, EPHA1, EPHA2, EPHA3, EPHA4, EPHA8, EPHB1, EPHB2, EPHB3, EPHB4, EPHB6, EPO, EPOR, ERBB3, ERBB4, EREG, ESAM, F10, F11R, F2, FAM3C, FAS, FBN1, FCER2, FCGR2A, FFAR2, FGF1, FGF10, FGF17, FGF18, FGF19, FGF2, FGF3, FGF4, FGF5, FGF6, FGF7, FGFR1, FGFR2, FGFR3, FGFR4, FLT1, FLT3, FLT4, FN1, FPR2, FPR3, FSHB, FZD6, FZD7, FZD9, GAL, GALR1, GALR2, GALR3, GAST, GCG, GDF11, GDF9, GDNF, GFRAL, GH1, GH2, GHRH, GHRHR, GHSR, GIP, GLP2R, GLRA2, GNRH1, GNRH2, GP1BA, GPHA2, GPR19, GPR25, GPR37, GPR37L1, GPR42, GPR75, GRIN2A, GRIN2B, GRIN2D, GRN, GRP, GUCY2C, HCRT, HGF, HLA-A, HLA-B, HLA-C, HLA-DPA1, HLA-DPB1, HLA-DQB2, HLA-DRB1, HLA-E, HLA-F, HLA-G, IAPP, ICAM1, ICAM2, ICAM3, ICAM4, ICOSLG, IDE, IFNA1, IFNA10, IFNA13, IFNA14, IFNA16, IFNA17, IFNA2, IFNA21, IFNA4, IFNA5, IFNA6, IFNA7, IFNA8, IFNB1, IFNE, IFNK, IFNL1, IFNL2, IFNL3, IFNW1, IGF1, IGF2, IGFL1, IGFL2, IGFL3, IL13, IL15, IL16, IL1B, IL37, IL4, IL6, INHA, INHBC, INHBE, INS, INSL3, JAG1, JAM2, JAM3, KDR, KIR2DL3, KISS1, KIT, KLRB1, KLRF2, KLRG2, KNG1, L1CAM, LAIR1, LAMA3, LAMC1, LAMP1, LEFTY1, LEFTY2, LEP, LGALS9, LGR4, LGR5, LHB, LILRA4, LRP1, LRP5, LRP6, LTA, LTBR, MADCAM1, MDK, MERTK, MET, MLNR, MMP2, MST1, MSTN, MTNR1B, NAMPT, NCAM1, NECTIN1, NECTIN2, NGF, NGFR, NMS, NMU, NOTCH1, NOTCH2, NOTCH3, NOTCH4, NPFFR1, NPPA, NPPB, NPR1, NPR2, NPR3, NPS, NRG1, NRG2, NRG3, NRP1, NRP2, NRTN, NTF3, NTF4, NTRK1, NTSR1, OMD, OXT, PDGFA, PDGFB, PDGFRA, PDGFRB, PECAM1, PENK, PF4, PGRMC2, PLA2G2A, PLAUR, PLD2, PLG, PLXNB1, PLXNB2, PLXNC1, PODXL, POMC, PPBP, PPY, PRL, PRLHR, PRLR, PROK1, PROKR1, PROKR2, PROS1, PTGER3, PTGIR, PTH, PTHLH, PTN, PTPRC, PVR, PYY, QRFP, RLN1, RLN2, RLN3, ROS1, RSPO1, RSPO2, RSPO3, RSPO4, RXFP2, RXFP4, RYK, SAA1, SCGB3A1, SELE, SELL, SELP, SEMA3E, SEMA4A, SEMA5A, SEMA7A, SIRPA, SPN, SPP1, SSTR1, SSTR4, TBXA2R, TEK, TFF1, TFRC, TG, TGFB1, TGFB2, TGFB3, THBS1, THPO, THY1, TIGIT, TIMP1, TNC, TNF, TNFRSF10A, TNFRSF10B, TNFRSF10C, TNFRSF11B, TNFRSF13B, TNFRSF13C, TNFRSF17, TNFRSF1A, TNFRSF1B, TNFRSF8, TNFSF10, TNFSF11, TNFSF12, TNFSF13, TNFSF14, TNFSF15, TNFSF18, TNFSF4, TNFSF9, TRH, TSHB, TTR, TYRO3, UCN, UTS2, UTS2B, VCAM1, VEGFA, VEGFD, VGF, VIP, VSTM1, VTN, VWF, WNT1, WNT2, WNT2B, WNT3A, WNT4, WNT5A, WNT7A, WNT7B, XCL1, XCR1
Column: NIHMS1624031-supplement-1624031_Supp_Tab5.xlsx-significant_means-gene_a
Caption: receptors, which predicts up to hundreds of interactions among neighboring cell types (Fig. ED6c, **Supplementary Table 5**)

Genes (520): ACKR1, ACKR3, ACKR4, ACVR2B, ADCYAP1R1, ADGRE5, ADGRG3, ADGRG5, ADGRV1, ADIPOQ, ADM, ADM2, ADRB2, AGER, AGTR1, AGTR2, AIMP1, ALB, ALCAM, ALK, ALOX5AP, AMH, ANGPT1, ANGPT4, ANTXR1, APLN, APLNR, APP, AREG, ARF1, ASGR1, AVPR1A, AVPR1B, AVPR2, AXL, BAG6, BDKRB1, BDNF, BMP10, BMP15, BMP2, BMP3, BMP4, BMP5, BMP6, BMP7, BMP8A, BMPR1A, BST2, BTC, C3AR1, C5AR1, C5AR2, CADM1, CADM3, CADM4, CALCR, CAMP, CCKAR, CCKBR, CCL11, CCL13, CCL15, CCL17, CCL19, CCL2, CCL20, CCL23, CCL26, CCL28, CCL3, CCL4, CCL4L2, CCL5, CCL7, CCL8, CCN3, CCR1, CCR10, CCR2, CCR3, CCR4, CCR5, CCR7, CCR8, CCR9, CD177, CD1D, CD200R1, CD209, CD22, CD226, CD24, CD244, CD274, CD34, CD36, CD38, CD40LG, CD44, CD47, CD58, CD70, CD80, CD83, CD86, CD96, CEACAM1, CEACAM5, CEACAM6, CEACAM8, CELSR2, CELSR3, CKLF, CLCF1, CLEC2A, CLEC2D, CLEC4M, CNR2, CNTF, COLEC12, COPA, CR2, CRHR2, CRIPTO, CSF1, CSF1R, CSF3, CSF3R, CSHL1, CX3CL1, CXCL12, CXCL16, CXCL5, CXCL6, CXCL9, CXCR1, CXCR2, CXCR3, CXCR4, CXCR5, DAG1, DDR1, DLK1, DLL3, DLL4, DPP4, DSC1, DSC2, DSC3, DSG2, EDA2R, EDAR, EDNRA, EFNA3, EFNA4, EFNA5, EFNB1, EFNB2, EFNB3, EGF, EGFR, ENHO, ENTPD1, EPB41L1, EPGN, EPHA1, EPHA2, EPHA3, EPHA4, EPHA5, EPHA6, EPHA7, EPHA8, EPHB1, EPHB2, EPHB3, EPHB4, EPOR, ERBB3, ERBB4, ERFE, ESAM, F11R, FAM3B, FAM3C, FAS, FASLG, FCRL4, FGF23, FGF3, FGF5, FGF7, FGF8, FGF9, FGFR1, FGFR2, FGFR3, FGFR4, FGFRL1, FLT1, FLT3LG, FLT4, FPR1, FPR2, FPR3, FSHR, FZD1, FZD10, FZD2, FZD3, FZD4, FZD5, FZD8, GAL, GALP, GALR1, GAS6, GCG, GCGR, GDF1, GDF10, GDF11, GDF15, GDF2, GDF3, GDF5, GDF6, GDF7, GDNF, GHR, GHRHR, GHRL, GHSR, GLG1, GNRHR, GPHA2, GPI, GPR101, GPR151, GPR152, GPR35, GPRC5B, GPRC5D, GRIN2B, GRIN2C, GRN, GRPR, GUCA2A, GUCA2B, HAVCR2, HBEGF, HCRTR1, HCRTR2, HEBP1, HGF, HLA-E, HRH1, HRH4, ICOS, IDE, IFNL3, IGF1R, IGF2R, IGFLR1, IL10, IL11, IL13, IL13RA2, IL15, IL15RA, IL16, IL17A, IL17C, IL17F, IL18, IL19, IL1A, IL1B, IL1RAPL1, IL1RN, IL2, IL20, IL21, IL22, IL24, IL25, IL26, IL33, IL34, IL36A, IL36B, IL36G, IL36RN, IL37, IL38, IL4, IL5, IL6, IL7, INHBA, INHBB, INHBC, INHBE, INSL3, INSL5, INSR, ITGAL, JAG1, JAG2, JAM3, KDR, KIR2DL1, KIR2DL3, KIR3DL1, KIR3DL2, KISS1R, KITLG, KL, KLRC1, KLRC2, KLRF1, KLRG1, KLRK1, L1CAM, LCK, LDLR, LEAP2, LEPR, LGR4, LGR6, LHCGR, LIF, LILRB1, LILRB2, LILRB4, LRP1, LSR, LTB, LTBR, MARCO, MC1R, MC2R, MC3R, MC4R, MC5R, MET, MLN, MPL, MRC1, MRC2, MRGPRX1, MRGPRX2, MS4A4A, MST1R, MSTN, NAMPT, NCAM1, NCR3LG1, NECTIN1, NECTIN2, NECTIN3, NECTIN4, NETO2, NGFR, NMUR1, NMUR2, NOTCH1, NOTCH2, NOTCH3, NOTCH4, NPPB, NPPC, NPR1, NPR2, NPR3, NPSR1, NPVF, NPW, NPY1R, NPY2R, NPY4R, NPY5R, NRG1, NRG4, NTF3, NTF4, NTRK1, NTRK2, NTRK3, NTS, OGN, OSM, OSTN, OXTR, P2RY6, PDGFC, PDGFD, PDGFRA, PDGFRB, PGF, PILRA, PLAUR, PLXNB3, PLXND1, PRL, PRLH, PRLHR, PRLR, PROK2, PROKR1, PROKR2, PSAP, PTGER4, PTH1R, PTH2R, PTN, PTPRK, PTPRR, PTPRS, PTPRZ1, QRFPR, RAET1E, RAET1G, RAET1L, RARRES2, RETN, RIPK1, RLN3, ROR1, ROR2, RPS19, RSPO1, RSPO2, RSPO3, RSPO4, RXFP1, RXFP2, RYK, SCGB3A1, SCTR, SELE, SELL, SELPLG, SEMA3A, SEMA3C, SEMA3F, SEMA4C, SEMA4D, SEMA4G, SEMA6D, SEMA7A, SIGLEC1, SIGLEC10, SIRPA, SIRPG, SLAMF1, SLC1A5, SLC7A1, SLURP1, SMO, SORL1, SORT1, SPN, SST, SSTR1, SSTR4, TEK, TGFA, TGFB1, TGFBR3, TIGIT, TMEM219, TNF, TNFRSF10D, TNFRSF11A, TNFRSF12A, TNFRSF14, TNFRSF17, TNFRSF18, TNFRSF1A, TNFRSF1B, TNFRSF25, TNFRSF4, TNFRSF9, TNFSF10, TNFSF11, TNFSF13, TNFSF13B, TNFSF8, TNFSF9, TRHR, TSHB, TSHR, TYRO3, UCN2, UCN3, ULBP1, ULBP2, ULBP3, UTS2R, VEGFA, VEGFB, VEGFC, VIPR1, VIPR2, VSIR, VSTM1, WNT1, WNT11, WNT2, WNT3A, WNT4, WNT5A, WNT5B, WNT7A, XCL1, XCL2, XPR1, YARS1
Column: NIHMS1624031-supplement-1624031_Supp_Tab5.xlsx-significant_means-gene_b
Caption: receptors, which predicts up to hundreds of interactions among neighboring cell types (Fig. ED6c, **Supplementary Table 5**)

Genes (133): ACTN4, AGER, AGR2, AGR3, ALDOA, ANXA11, AQP3, AQP5, AREG, ARHGDIB, ASS1, ATP5IF1, ATP6V0C, B3GNT7, BEX4, BPIFB1, CANX, CAV1, CCKAR, CD200, CD36, CD46, CD59, CES1, CFLAR, CHCHD10, CLDN10, CRTAC1, CTSE, CXCL2, CYP2F1, DUSP23, ECHDC1, EEF1B2, EEF1G, EID1, EIF3K, EMB, ENO1, EPHX1, ERP27, FAM20A, FHL1, FKBP4, FOLR1, FOSB, FTH1, GABARAP, GABRP, GCLC, GDF15, GIPC2, GNG5, GPX2, GSTA3, GSTM1, GSTM5, HOPX, HP, HSD17B11, HSD17B6, IP6K2, KCNK2, KLK10, KLK11, LAMP1, LARS2, LDHB, LY6E, MAL, MGP, MIF, NAPSA, NDUFA13, NDUFA6, NDUFA7, NDUFC2, NDUFV2, NUPR1, PARD6B, PARP14, PCBP1, PDXK, PON1, PPA1, PSMA1, PSMA2, PSMB3, PSME1, PSME2, RABAC1, RBP4, RNASE1, RPL17, RPL7A, RPS10, RPS17, RPS18, RPS25, RPS6KA2, RPS9, S100A14, S100A6, SCGB3A1, SEC14L3, SEL1L3, SERPINB1, SERPING1, SERTAD1, SLC16A11, SLC25A10, SLPI, SOX4, SPARC, SPRING1, ST6GALNAC1, SURF4, SUSD2, TAF7, TAPBP, TF, TIMP1, TMC4, TMC5, TMEM50B, TNFSF10, TPP1, TXNDC5, UGCG, UPK3A, UQCRHL, YWHAE, ZFP36L2
Column: NIHMS1624031-supplement-1624031_Supp_Tab7.xlsx-Cluster_1-human_Club_vs_mouse_Club_-_R_0_71
Caption: type with those of the orthologous genes in the corresponding mouse type (Fig. ED11a, **Supplementary Table 7**)

Genes (219): ABHD16A, ABO, ACTN4, ADI1, AEBP1, AGR2, AK1, AKR1C3, ALDH3A1, ALDOA, ALOX15, ANXA11, APOD, AQP3, ARHGDIG, ATP13A3, ATP5IF1, ATP6V0C, ATP8A1, B3GNT7, BKGD, BLOC1S1, BLTP3B, BOK, C10orf53, C12orf57, C18orf32, C2orf81, C5AR1, C6, C6orf118, CA8, CALML4, CANX, CAPN1, CASP4, CCDC39, CCNA1, CCPG1, CD164L2, CD38, CD46, CD59, CD74, CEBPD, CENPM, CFAP107, CHCHD10, CHST9, CHUK, CIMIP1, CLDN1, CLDN4, CLIC1, CLIC3, CRIP1, CSRP2, CST6, CTSS, CTXN1, CUTA, CYB5R1, CYP27A1, CYP2B6, CYP2F1, CYP2S1, DDO, DDR1, DDX39B, DEGS2, DOCK9, DUSP14, DYNLT5, ECH1, EIF3C, EMB, ENO1, EPHX1, FABP6, FAM81A, FHDC1, FHL1, FKBP8, FOLR1, FTH1, GABARAP, GADD45A, GALNS, GIPC2, GIPR, GLIPR1, GNG5, GPR162, GRB14, GSTK1, GSTM1, GSTM5, HDC, HINT2, HMGCS2, HP, HS3ST1, HSBP1L1, IGFBP4, IGFBP7, IL10RB, IL5RA, ITGB8, JTB, KCNMB2, LAMP1, LARS2, LBP, LCN2, LDHB, LENG8, LGALS1, LIAT1, LPGAT1, LRRC4, LRTOMT, LY6E, MAP3K13, MAPK10, MAPK15, MCEE, MGLL, MGMT, MMP15, MRPS17, MS4A8, MTCH2, MUC15, NARF, NDUFA11, NDUFA13, NDUFA3, NDUFA6, NDUFA7, NDUFB8, NDUFC2, NDUFV2, NEDD8, NQO1, NTAQ1, OAZ1, OXCT1, P4HTM, PCSK1N, PDLIM4, PLAC8, PLCB3, POLD2, PPA1, PPDPF, PSMA2, PSMA6, PSMB3, PSMC4, PSMG3, PTPRT, PTTG1, RABAC1, RCC2, RFK, RNASE4, RNASEK, RNF186, RNH1, ROGDI, ROPN1L, RPA2, RPL17, RPL7A, RPS10, RPS17, RPS18, RPS25, RPS9, RRAD, S100A1, SAT1, SDR16C5, SEC14L3, SERPINB1, SERPINE2, SFTPC, SLC16A5, SLC22A4, SLC23A2, SLC25A10, SLC39A4, SLPI, SMPDL3A, SPATA4, STOML3, SUSD2, SYT5, SYT8, TCEA3, TIPE1, TM9SF1, TMC5, TMEM190, TMEM45B, TMEM50B, TOMM6, TRIM29, TRIM56, TWF1, UQCRHL, VPREB3, VPS28, VWA3A, WDR54, WSB1, XRCC6, YWHAE, ZNF473
Column: NIHMS1624031-supplement-1624031_Supp_Tab7.xlsx-Cluster_2-human_Ciliated_vs_mouse_Ciliated_-_R_0_69
Caption: type with those of the orthologous genes in the corresponding mouse type (Fig. ED11a, **Supplementary Table 7**)

Genes (199): ABHD4, ACADL, ACTN4, ADH7, ALDH3A2, ALDOA, ANXA11, ANXA6, APEX1, APOD, APOE, AQP5, ARHGDIA, ARPC1B, ARRDC4, ATP5IF1, ATP6V0C, ATP6V1C2, BCAM, BEX4, BMP3, BPIFA1, C17orf58, CANX, CCDC3, CD14, CD59, CD74, CEBPA, CEBPB, CENPB, CES1, CKB, CLDN1, CLIC1, CLU, COX8A, CTSV, CUTA, CXCL17, CXCL2, CYP24A1, CYP2F1, DCN, DDR1, DDX24, DDX39B, DUOX1, DUSP23, ECH1, EEF1B2, EEF1D, EEF1G, EFNA1, EIF2S3, EIF3C, EIF3K, EMB, ENO1, EPHX1, ETS1, FADS2, FAM3C, FAM3D, FGF1, FGFR3, FHL2, FKBP8, FOLR1, FTH1, FXYD3, GABARAP, GFRA1, GNG5, GPX8, GSK3B, GSTA3, GSTK1, GSTM1, GSTM5, HOPX, HSD17B12, HSPB8, ID1, IDE, IER3, IGFBP2, IGFBP4, ILK, INSR, ITGA2, KLF13, KLHDC8A, KLK11, KRT17, LAMP1, LARS2, LDLR, LGALS9B, LY6E, MAP1LC3A, MATR3, MIF, MOB3B, MTA2, MTHFD1, NBL1, NDUFA13, NDUFA3, NDUFA6, NDUFA7, NDUFV2, NEDD8, NFKBIA, NME2, NRXN1, NUDT3, OSGIN1, OXCT1, PARD6B, PDLIM4, PHYHD1, PINK1, POLR2M, PPDPF, PSMA1, PSMA2, PSMA6, PSMB3, PSMC4, PSME1, PSME2, PTN, RABAC1, RAC3, RNASE4, RNASEK, RNF187, RNF24, RNH1, RPL17, RPL7A, RPS10, RPS17, RPS18, RPS25, RPS9, S100A1, SARNP, SCGB1A1, SEC14L3, SERINC2, SERPINF1, SFN, SFTPB, SGSM3, SLC39A1, SLC39A7, SLPI, SMARCB1, SMPDL3A, SOD3, SORBS3, SPARC, SRSF1, SURF4, SYT8, TAF10, TAF9, TAPBP, TAX1BP3, TBC1D2, TF, TFPI, TGM2, TIMP1, TIMP2, TM4SF1, TMC4, TMEM14C, TMEM176A, TMEM176B, TMPRSS4, TNFSF10, TOMM6, TSEN34, TSPAN12, TSTD1, TUBB, TWF1, TXNDC5, UGCG, UPK1B, UQCRC2, UQCRHL, VKORC1, VPS28, YTHDC1, YWHAE
Column: NIHMS1624031-supplement-1624031_Supp_Tab7.xlsx-Cluster_3-human_Basal_vs_mouse_Basal_-_R_0_73
Caption: type with those of the orthologous genes in the corresponding mouse type (Fig. ED11a, **Supplementary Table 7**)

Genes (324): ACSM1, ACSS1, ACTN4, ADAMTS5, ADAR, ADH7, ADRB2, AGR3, AK2, AK3, ALAD, ALAS1, ALDOA, ANAPC16, ANO1, ANXA11, APEX1, APOD, ARHGDIB, ARPC1B, ARRDC3, ASS1, ATP12A, ATP5IF1, ATP5MC2, ATP5MF, ATP6V1B1, ATP6V1C2, ATP8A1, AZGP1, B3GNT7, B4GALT1, BCCIP, BID, BIK, BIRC3, BLTP3B, BSCL2, BTG3, CANX, CAPN8, CAPZA1, CAT, CCKAR, CCL2, CCL20, CCPG1, CD200, CD36, CD46, CD59, CD74, CEP70, CEPT1, CES1, CHAD, CHCHD10, CHMP1B, CLIC1, CLU, CNIH4, CNPY2, CR1L, CSF3, CSNK2B, CXCL16, CXCL2, CXCL6, CYP2F1, DCAF11, DDX21, DHPS, DIXDC1, DNAJC9, DOCK5, DUSP23, EEF1B2, EEF1G, EI24, EIF3C, EIF3K, EMB, ENO1, ENPP5, EPHX1, EPS8, ERO1A, ETFB, ETS2, EYA1, FADS3, FCGBP, FHL2, FKBP8, FLII, FMO3, FNDC3B, FOLR1, FTH1, FXYD3, GABARAP, GABRP, GADD45A, GCNT3, GDPD2, GNG5, GNL3, GPAA1, GPRC5C, GPX2, GSPT1, GSTA3, GSTM1, GSTM5, GTF2I, GTF3C6, GUK1, HEBP2, HIPK2, HLA-DQB1, HLA-DRB5, HNRNPD, HP, HPN, HS3ST1, HSD17B2, ICAM1, IFI30, IFRD2, IFT57, IL6, ILF3, IMP4, KDR, KLK10, KLK11, KPTN, KRT23, KRTCAP2, KYNU, LAMP1, LARS2, LBP, LCN2, LDHB, LENG8, LIMCH1, LMNA, LY6E, MAGED2, MAP3K13, MAST4, MDK, MDM4, MED24, MED25, MGAT1, MGAT3, MIF, MMP7, MOB4, MRI1, MRPL3, MRPS24, MYO1E, NAP1L4, NCOA7, NDUFA11, NDUFA13, NDUFA3, NDUFA6, NDUFA7, NDUFB8, NDUFC2, NDUFV2, NEDD4L, NEDD8, NME2, NNMT, NOL7, NOTCH1, NR1D1, NR4A1, OCIAD2, OXA1L, PARP14, PCCA, PDCD6, PDLIM1, PDLIM4, PDXDC1, PDXK, PER2, PER3, PGK1, PGLYRP1, PIGK, PIGT, POLR2A, PON1, PPA1, PPP1R11, PRMT1, PSMA1, PSMA2, PSMA6, PSMB3, PSME1, PSME2, PTPRK, PXMP2, RAB34, RABAC1, RAI14, RALY, RARRES1, RARRES2, RBBP9, RBP4, REG3G, RHOB, RLIM, RNASE1, RNASEK, RNF186, RNH1, ROGDI, RPL17, RPL5, RPL7A, RPS10, RPS17, RPS18, RPS25, RPS9, RRAGA, S100A1, S100A10, S100A9, SAT1, SCAMP1, SCAND1, SDF2L1, SDR16C5, SEC14L3, SEC14L4, SEC24C, SEL1L3, SEMA4B, SERPINB1, SERPINF1, SERPING1, SFT2D1, SFTPB, SFTPD, SGPP2, SLC16A11, SLC25A10, SLC25A37, SLC35B1, SLC39A4, SLC39A7, SLC44A4, SLC4A5, SLC5A5, SLC6A9, SLPI, SMG6, SMPDL3A, SNRPD3, SORBS3, SOX4, SRD5A3, SSU72, ST3GAL1, STEAP4, SUMO2, SURF4, TACSTD2, TAF10, TAPBP, TAPBPL, TC2N, TCF20, TF, TFF2, TFPI, THRAP3, TIMP1, TM4SF1, TMC4, TMC5, TMEM125, TMEM219, TMEM45A, TMEM50B, TNFRSF12A, TNFSF10, TNIP1, TOB1, TOMM6, TPD52, TRAPPC4, TRIM3, TSPAN6, TSPAN8, TTBK2, TXNDC5, TYMP, TYRO3, UQCRC2, UQCRHL, VMO1, VPS28, VSIG2, WDR72, WFDC1, WLS, WSB1, YTHDC1, YWHAE, ZC3H12A, ZDHHC9, ZNF704
Column: NIHMS1624031-supplement-1624031_Supp_Tab7.xlsx-Cluster_4-human_Goblet_vs_mouse_Goblet_-_R_0_62
Caption: type with those of the orthologous genes in the corresponding mouse type (Fig. ED11a, **Supplementary Table 7**)

Genes (174): AKR1B1, ALDOA, AMFR, ANK1, ANXA1, ANXA4, ANXA5, ARC, ATF3, ATP2C1, ATP5IF1, ATP5MC2, ATP6V0C, ATP8A2, BATF, BCL11A, BRD2, BTG2, C5orf15, CALCB, CALY, CAMK2B, CANX, CCND2, CD59, CDC14B, CDC50B, CDH13, CDHR3, CES1, CFAP95, CFL2, CHGA, CLDN5, CLDN9, COL8A1, CPXM2, CTSV, DCXR, DIO2, DNAJB1, DNASE1, DPYSL3, EEF1G, EMB, F11R, FAM3B, FAM3C, FDFT1, FOLR1, GABARAP, GAS6, GEM, GFRA3, GHSR, GNG5, GP2, GPRASP1, GRB14, GREB1, GRP, GSTM5, GSTO1, GSTO2, HMGCS1, HOOK1, HOPX, HSPA4L, IFRD1, IGF2, IGFBP2, IL20RA, INSIG1, ITM2C, KCNIP1, KCNJ6, LAMP1, LARS2, LDLR, LGMN, LPCAT4, LRP11, MAP3K13, MB, MDK, MGLL, MGST2, MID1IP1, MIF, MLPH, MS4A8, MSMB, MYT1L, NBL1, NDUFA13, NDUFA7, NDUFB4, NDUFV2, NEB, NR4A1, OAZ1, OCIAD2, OGDH, OTP, PAK3, PCBP1, PDLIM1, PDXDC1, PEMT, PHACTR3, PIGT, PITX1, PNMA8B, POLR2L, POLR2M, POMC, PON3, PPCS, PPP1R17, PRKAR1A, PSMA2, PSME1, PTN, PTPRZ1, RAB3B, RABAC1, RESP18, RHOBTB3, RNASEK, RNF183, RNF187, RNF19A, RNH1, RPL5, RPS10, RPS12, RPS17, RPS18, RPS25, RPS27A, RPS28, RPS9, S100A6, SCG5, SCGN, SDK2, SEC11C, SFR1, SLC6A5, SPOCK3, SQSTM1, SRXN1, SUMO2, SURF4, TACC2, TAGLN3, TFCP2L1, TFF3, THBS1, TIMM8B, TMC4, TMEM158, TMEM171, TPH1, TPRG1L, TSPAN13, TSTD1, VPS28, WNT4, YWHAE, ZBTB16, ZCCHC12, ZCCHC18, ZKSCAN1
Column: NIHMS1624031-supplement-1624031_Supp_Tab7.xlsx-Cluster_5-human_Neuroendocrine_vs_mouse_Neuroendocrine_-_R_0_65
Caption: type with those of the orthologous genes in the corresponding mouse type (Fig. ED11a, **Supplementary Table 7**)

Genes (214): ACSL5, ACTN4, AGER, AGR3, AKAP5, ALDH1A1, ALDOA, ANO1, ANXA11, ANXA6, AP2A2, AQP4, AQP5, ARF3, ARHGDIA, ARHGEF26, ATF7IP2, ATP2B4, ATP6V0C, B3GNT7, BCAM, C12orf57, C18orf32, CAB39, CANX, CCND1, CCND2, CCPG1, CD55, CD59, CDC42SE2, CDH13, CES1, CHCHD10, CKB, CLDN3, CLDN4, COL8A1, CPM, CRLF1, CSF1R, CSGALNACT2, CST6, CTSV, CYP2B6, DAG1, DBNDD2, DDR1, DHCR24, DNAJB1, DOCK5, DUSP14, EDN1, EID1, ELF3, EMB, EMP1, ENO1, EPAS1, EYA2, F2R, FAM53B, FBXO6, FGF1, FLOT1, FOLR1, FOS, FOSB, FTH1, GABARAP, GCNT2, GIPC2, GKN2, GNG5, GTF2I, HCK, HEBP1, HES1, HS2ST1, HSD17B6, ID3, IER3, IFITM2, IFITM3, IFT57, IGFBP2, IGFBP6, IL10RB, IL18R1, ILK, ITM2C, KLF13, KLK11, LAMP1, LARS2, LDLR, LENG8, LGALS3BP, LHFPL6, LIMD2, LIMS2, MEAF6, MFGE8, MS4A15, MTHFD1, MYL9, NAPSA, NBL1, NCOA7, NDUFA13, NEDD8, NHERF2, NIPA1, NME1, NME2, NRP1, NT5E, NUPR1, OCLN, OSBPL5, OSBPL6, P4HA1, PAQR7, PDXK, PEBP4, PGM1, PINK1, PKP2, PLAC8, PLLP, PMP22, POPDC3, PPA1, PPP1R11, PREP, PSMA2, PSMA6, RAB12, RAB32, RABAC1, RFK, RGS16, RNASE1, RNASE4, RNASEK, RNF187, RNF39, RNH1, RPS18, RPS25, RPS9, RUSC2, S100A1, S100A10, S100A4, SAT1, SCNN1G, SEC14L3, SEC24B, SEMA3A, SERINC2, SERPINB1, SERPINB9, SFTPB, SFTPD, SIKE1, SLC16A5, SLC25A37, SLC34A2, SLC39A4, SLC39A7, SMPDL3A, SORBS3, SPHK1, SPRING1, SSH2, STOM, SURF4, SUSD2, SYNE1, TAPBP, TAX1BP3, TGIF1, TGM2, THBS3, TJP1, TJP2, TMC4, TMED7, TMEM125, TMEM176A, TMEM176B, TMEM50B, TMEM63B, TNNC1, TPRG1L, TRIM3, TSPAN2, TSPAN8, TSTD1, TUBB6, TUSC3, TXNDC5, UAP1L1, UBC, UCP2, UPK3B, VPS28, VSIG2, WFS1, WWP1, XRCC6, YWHAE, ZFP36
Column: NIHMS1624031-supplement-1624031_Supp_Tab7.xlsx-Cluster_6-human_Alveolar_Epithelial_Type_1_vs_mouse_Alveolar_Epithelial_Type_1_-_R_0_66
Caption: type with those of the orthologous genes in the corresponding mouse type (Fig. ED11a, **Supplementary Table 7**)

Genes (185): ACOT7, ACTN4, AGER, AGR2, AGR3, ALDOA, ALOX15B, ALPL, ANG, ANO6, ANXA11, ANXA6, APOE, APP, AQP1, AQP4, AQP5, ARHGDIA, ARL6IP1, ARPC1B, ATP5IF1, ATP5MF, ATP5PO, ATP6V0C, ATP6V1C2, ATP8A1, B3GNT7, BCAM, BLTP3B, BTG2, C11orf96, C12orf57, C18orf32, C5, C6, CANX, CASP4, CCL20, CD200, CD36, CD59, CES1, CHCHD10, CKB, CLIC1, COX6A2, CRTAC1, CSF3, CSF3R, CTSS, CXCL17, CXCL2, DMBT1, DUOX1, EEF1B2, EEF1G, EGFL6, EIF3C, EIF3K, EMB, ENO1, ENPEP, ENTPD1, ETFB, FAM20A, FASN, FBP1, FGFR2, FKBP4, FKBP8, FOLR1, FTH1, GABARAP, GAS6, GCLC, GNG5, GNPAT, GRB14, GSK3B, GSTM5, HLA-DQA1, HLA-DQB1, HOPX, HSD17B6, IFITM3, IL33, ITGA9, ITM2C, ITPKC, KRT23, KRTCAP2, LAMP1, LARS2, LDHB, LGI3, LIMD2, LPCAT1, LY6E, MAP1LC3A, MBNL2, ME1, MED24, MFSD2A, MID1IP1, MIF, MLC1, MMP15, NDUFA13, NDUFA3, NDUFA6, NDUFA7, NDUFB8, NDUFC2, NDUFS7, NDUFV2, NEDD8, NHERF2, NKD1, NME2, NNMT, NRP1, PARM1, PEBP4, PGC, PHLDA1, PHLDB2, PI4K2B, PIGR, PNPLA2, PRMT1, PRNP, PSMA2, PSME1, PSME2, RABAC1, RAMP1, RGS16, RNASE1, RNASE4, RNASEK, RND1, RNF187, RPL17, RPL7A, RPS10, RPS17, RPS18, RPS23, RPS25, RPS9, RRAD, S100A1, S100G, SAT1, SAT2, SCD, SCGB1A1, SCGB3A1, SCGB3A2, SDR16C5, SEC14L3, SERPINB1, SLC25A37, SLPI, SPARC, STEAP4, STMN1, SURF4, SUSD2, SYNE1, TAPBP, TAX1BP3, TFPI, TM4SF1, TMEM176A, TMEM176B, TMEM50B, TOMM6, TSPAN11, TSPAN3, TSTD1, UQCRHL, VPS28, WIF1, YWHAE
Column: NIHMS1624031-supplement-1624031_Supp_Tab7.xlsx-Cluster_7-human_Alveolar_Epithelial_Type_2_vs_mouse_Alveolar_Epithelial_Type_2_-_R_0_69
Caption: type with those of the orthologous genes in the corresponding mouse type (Fig. ED11a, **Supplementary Table 7**)

Genes (160): ACOT7, ACSL4, ACTN4, AGER, AGR2, AGR3, ALDH1A1, ALDOA, ANXA11, ANXA6, APOE, AQP4, ARHGDIA, ARPC1B, ASS1, ATP5IF1, ATP6V0C, B3GNT7, BLTP3B, C16orf89, C18orf32, C5, C6, CA8, CACNA2D2, CANX, CAV1, CD200, CD36, CD46, CD59, CES1, CHCHD10, CHSY1, CIT, CLIC1, COX6A2, CRTAC1, CXCL17, CYBRD1, CYP4B1, DUOX1, EEF1B2, EEF1G, EGFL6, EGFR, EIF3C, EIF3K, EMB, ENO1, ENPEP, ENTPD1, ERBB3, ETFB, FAM20A, FBP1, FKBP4, FKBP8, FLRT3, FOLR1, FTH1, GABARAP, GCLC, GDF15, GNG5, GPRC5C, GRB14, GSTM5, HLA-DQA1, HLA-DQB1, HLA-DRB5, HOPX, HSD17B6, IFITM3, IFT57, IL33, IMPA2, KRT23, LAMP1, LARS2, LDHB, LGI3, LIMD2, LPCAT1, LY6E, MAOA, MID1IP1, MIF, MLC1, MSLN, MYLIP, NDUFA13, NDUFA3, NDUFA6, NDUFA7, NDUFC2, NDUFV2, NECAB3, NEDD8, NHERF2, NKD1, NME2, NRP1, PARP14, PEBP4, PGC, PHLDA1, PHLDB2, PHYHD1, PI4K2B, PIGR, PLA2G1B, PSMA2, PSME1, PSME2, PTPRE, RABAC1, RGS16, RHOBTB2, RNASE1, RNASE4, RNASEK, RNF187, RPL17, RPL7A, RPS10, RPS17, RPS18, RPS25, RPS6KA2, RPS9, S100A1, S100G, SAT2, SCD, SCGB1A1, SCGB3A1, SCGB3A2, SEC14L3, SLC25A37, SLPI, SPARC, SQSTM1, SURF4, SUSD2, SYNE1, TAPBP, TAX1BP3, TM4SF1, TMEM50B, TMEM54, TOMM6, TRIM56, TSPAN11, TSPAN3, TSTD1, UQCRHL, VPS28, YWHAE, ZBTB16
Column: NIHMS1624031-supplement-1624031_Supp_Tab7.xlsx-Cluster_8-human_Signaling_Alveolar_Epithelial_Type_2_vs_mouse_Alveolar_Epithelial_Type_2_-_R_0_69
Caption: type with those of the orthologous genes in the corresponding mouse type (Fig. ED11a, **Supplementary Table 7**)

Genes (155): A2M, ACTN4, ADCY4, AIF1L, ALDOA, ANXA6, APOE, ARPC1B, ASRGL1, ASS1, ATP5IF1, ATP6V0C, AVPI1, BCAM, BGN, BTNL9, C16orf89, C18orf32, CANX, CCDC80, CCND2, CD151, CD200, CD59, CDC42EP1, CDH13, CLDN11, CLEC3B, CLIC1, CR1L, CRIP1, CTNNAL1, CTSD, CTSV, CXCL2, CYP4B1, CYTL1, ECH1, ECSCR, EEF1G, EIF3K, EPHX1, F8, FADS2, FAM107A, FAM3C, FAS, FMO1, FNIP2, FOXO3, FTH1, GABARAP, GFOD1, GIMAP7, GIMAP8, GNG5, GPX3, GSK3B, GSTM1, GSTM5, HIF3A, HLA-E, HMOX2, ID3, IER3, IL2RG, IL33, ITM2A, ITM2C, KCNMB4, KLF13, KPNA6, LAMP1, LDLR, LGALS3, LGALS3BP, LGALS9B, LY6E, LYVE1, MDK, MDM4, MFGE8, MGST1, MGST2, NDUFA13, NDUFA6, NDUFA7, NEDD8, NME2, NNMT, NRAS, OLFM2, PAPSS2, PCBP1, PDE4B, PDK4, PLAC8, PLVAP, PPP1R11, PRDM1, PRKAR1A, PSMA2, PSMA6, PSMB3, PSMB8, PSMB9, PSME1, PSME2, RABAC1, RAMP3, RBMS3, RFK, RIN2, RNASE1, RNASEK, RNF144A, RNF144B, RNF187, RPGR, RPL17, RPL7A, RPS10, RPS17, RPS18, RPS25, RPS6KA2, RPS9, S100A1, SERPINE2, SHROOM4, SLC25A37, SLC2A3, SLC39A1, SLC43A3, SMPDL3A, SRPX, STMN2, TAP2, TAPBP, TFPI, TIMP1, TMEM176A, TMEM176B, TRIM47, TRIM56, TSPAN13, TUBB, TWF1, VIPR1, VPS28, XRCC5, YWHAE, ZBTB16, ZFP36L2, ZYX
Column: NIHMS1624031-supplement-1624031_Supp_Tab7.xlsx-Cluster_9-human_Artery_vs_mouse_Artery_-_R_0_72
Caption: type with those of the orthologous genes in the corresponding mouse type (Fig. ED11a, **Supplementary Table 7**)

Genes (178): A2M, ACADL, ACE, ACER2, ACKR5, ACTN4, ADAMTS4, ADAMTS9, ADCY4, ADK, ALDOA, AMIGO2, ARHGDIA, ARPC1B, ASRGL1, ATP5MF, ATP6V0C, BCAM, BGN, BIRC3, BST1, C12orf57, C16orf89, C18orf32, C1orf54, C7, CANX, CAPZA1, CCL2, CD14, CD151, CD200, CD59, CD63, CDC42EP1, CLEC3B, CLIC1, COX8A, CRIP1, CSF3, CTSD, CTSV, CXCL2, CYBA, CYP1B1, CYTL1, DDAH1, DDAH2, DENND5B, ECM1, ECSCR, EEF1G, EIF2S3, EIF3K, ENO1, EPHX1, FAM107A, FAS, FKBP5, FMO1, FSTL3, GABARAP, GADD45B, GATA3, GIMAP7, GNA11, GNG5, GPX3, GSK3B, GSN, GSTM1, GSTM5, HFE, HLA-E, HMCN1, HPGD, HS3ST1, HSPB8, ID3, IER3, IGFBP7, IL2RG, IL6, ITM2A, ITM2C, ITPKC, JAG1, JUP, KLF13, KLF2, KLHL5, LAMP1, LARS2, LATS2, LBP, LGALS9B, LRG1, LY6E, MANF, MED24, MFAP2, MFGE8, MUSTN1, MYZAP, NAMPT, NDUFA6, NDUFA7, NDUFV2, NEDD8, NME2, NNMT, NSG1, PIK3R3, PLA1A, PLAC8, PLAT, PLTP, PLVAP, PSMA2, PSMA6, PSMB10, PSMB3, PSMB8, PSMB9, PSME1, PSME2, RABAC1, RIPPLY3, RNASE1, RNASEK, RNF144B, RNF187, RNH1, RPGR, RPL17, RPL7A, RPS10, RPS17, RPS18, RPS23, RPS25, RPS9, S100A13, SEMA3C, SERPINE1, SKIL, SLC2A3, SLC39A1, SLC43A3, SLC6A2, SLCO4A1, SMPDL3A, SPARCL1, SRPX, SSH1, STMN2, SWI5, TAPBP, TIMP1, TIMP2, TMBIM4, TMEM14C, TMEM176A, TNFAIP2, TNFAIP3, TSEN34, TSPAN13, TSPAN9, TUBB, TUBB6, UBE2V1, UBL3, UCP2, UQCRHL, XRCC5, YWHAE, ZBTB16, ZC3HAV1
Column: NIHMS1624031-supplement-1624031_Supp_Tab7.xlsx-Cluster_10-human_Vein_vs_mouse_Vein_-_R_0_68
Caption: type with those of the orthologous genes in the corresponding mouse type (Fig. ED11a, **Supplementary Table 7**)

Genes (232): A2M, AARD, ABHD16A, ACADL, ACTN4, ADAMTSL5, ADCY4, ADD3, ALDOA, ANXA1, AP2A2, ARHGDIB, ARL2BP, ARPC1B, ATP2B4, ATP5MF, ATP6V0C, ATP8A1, BCAM, C18orf32, C1orf54, CALCRL, CAMK1, CANX, CBFA2T3, CD151, CD59, CD63, CD74, CDC42EP2, CDKN1A, CHST1, CISH, CLIC1, CLU, COX8A, CR1L, CRIP1, CSNK2B, CTSD, CTSV, CUTA, CYP4B1, CYTH3, DDAH1, DDAH2, DDX39B, DENND5B, DHRS1, DNM2, DPP4, ECH1, ECM1, ECSCR, EEF1G, EHD4, EIF3K, EIF4A1, ELOVL5, ENHO, EPHX1, F2RL3, FAM107A, FGFR3, FIBIN, FKBP5, FKBP8, FMO1, FTH1, GABARAP, GARRE1, GBP4, GHR, GIPC1, GNB1, GNG5, GNGT2, GPR146, GPRC5A, GPX1, GRAP, GRB14, GRINA, GSN, GSTM1, GSTM5, GSTO1, HLA-E, HOMER3, HS3ST1, HSD17B12, HSPB1, ID3, IER3, IGFBP7, IL10RB, IL2RG, IL33R, ILK, IMPDH1, INPP1, ITGA5, ITM2A, KITLG, KLF13, KRT80, KRTCAP2, LAMP1, LGALS1, LGALS9B, LRP4, LY6E, MAGED2, MAP1LC3A, MAPT, MEOX1, MFAP2, MFGE8, MID1IP1, MTMR2, MYCT1, NDUFA11, NDUFA13, NDUFA7, NDUFB8, NDUFV2, NEDD8, NKD1, NME2, NRAS, NSG1, NTAN1, PAPSS2, PAQR7, PARD6G, PCBP1, PCOLCE2, PDLIM2, PHLDA3, PITPNA, PLSCR3, PLTP, PMP22, PPA1, PPDPF, PPP1R16B, PPP2R5A, PREX1, PRICKLE1, PRKAR1A, PSMA2, PSMA6, PSMB3, PSMB8, PSMB9, PSMC4, PSME1, PSME2, PTP4A3, PTTG1, QSOX1, RABAC1, RAMP3, RASGEF1A, RGS12, RIPPLY3, RNASE1, RNASEK, RNF187, RNH1, RPL17, RPL7A, RPRML, RPS10, RPS17, RPS18, RPS25, RPS6KA1, RPS9, S100A3, S100A4, S100A6, SCAMP3, SCN7A, SEMA7A, SERPINE1, SERPING1, SIRT2, SLC16A9, SLC2A3, SLC39A1, SLC39A7, SLC43A3, SLCO4A1, SMPDL3A, SOSTDC1, SOX7, SPARCL1, SPPL3, SSBP4, ST3GAL6, STMN2, STOM, TAP2, TAPBP, TAX1BP3, THBD, TIMP1, TIMP2, TMCC2, TMCC3, TMEFF2, TMEM14C, TMEM176A, TMEM176B, TMOD2, TOMM6, TPI1, TPRG1L, TRAPPC6B, TSPAN13, TSPAN18, TUBB, TWF1, UBE2L6, UBL3, UCP2, VIPR1, VPS28, XDH, YWHAE, ZWINT
Column: NIHMS1624031-supplement-1624031_Supp_Tab7.xlsx-Cluster_11-human_Capillary_Aerocyte_vs_mouse_Capillary_Aerocyte_-_R_0_65
Caption: type with those of the orthologous genes in the corresponding mouse type (Fig. ED11a, **Supplementary Table 7**)

Genes (119): A2M, ACER2, ACKR5, ACTN4, ADAMTS1, ADCY4, ALDOA, ANXA1, ARHGDIB, ARPC1B, BCAM, BTNL9, C1orf54, CANX, CBFA2T3, CD14, CD151, CD59, CD63, CDC42EP1, CLEC3B, CLIC1, CRIP1, CTSD, CXCL12, CYP4B1, DDAH1, DDAH2, DDX39B, ECM1, ECSCR, EHD1, EHD4, EIF4A1, FAM107A, FKBP5, FMO1, FTH1, GABARAP, GIMAP7, GNA11, GPX3, GRAP, GSN, GSTM1, GSTM5, GSTO1, HIF3A, HILPDA, HLA-DMA, HLA-E, ID3, IER3, IL2RG, IL7R, IMPDH1, ITM2A, KDM6B, KLF13, LAMP1, LGALS9B, LY6E, MAPT, MFAP2, NKD1, NKTR, NRAS, NSG1, PAPSS2, PCBP1, PLSCR3, PLTP, PLVAP, PPP1R16B, PRKAR1A, PSMB3, PSMB8, PSMB9, PSME1, PSME2, RABAC1, RAMP3, RASGEF1A, RIPPLY3, RNASE1, RNASEK, RNF144B, RNF187, RPL17, RPL7A, RPS17, RPS18, RPS25, RPS9, SCN7A, SERPINB6, SERPINE1, SERPING1, SLC2A3, SLC39A1, SLC43A3, SLC6A4, SLC6A6, SLCO4A1, SMPDL3A, SOX7, STMN2, TAP2, TAPBP, TFPI, TIMP1, TIMP2, TSPAN13, TSPAN8, TSPAN9, TUBB, UCP2, VIPR1, YWHAE
Column: NIHMS1624031-supplement-1624031_Supp_Tab7.xlsx-Cluster_12-human_Capillary_vs_mouse_Capillary_-_R_0_68
Caption: type with those of the orthologous genes in the corresponding mouse type (Fig. ED11a, **Supplementary Table 7**)

Genes (128): A2M, ABCA1, ACTN4, AKR1C3, ALDOA, AP2A2, APEX1, ARPC1B, ATP6V0C, B3GNT7, BOK, CANX, CCDC80, CD59, CEBPB, CHRDL1, CLIC1, CP, CTSD, CTSV, CYP4B1, DAPK2, DKK3, DOCK5, ECH1, ECSCR, EFEMP1, EGR1, EIF3C, EIF3K, EMID1, ENO1, EPHX1, F11R, FABP4, FAM43A, FBLN5, FGL2, FN1, FTH1, FXYD6, GABARAP, GIMAP6, GNG5, GRAP, GRINA, GSK3B, GSTK1, HEBP1, HLA-E, HTRA1, IFNAR2, INPP4A, INSR, ITM2C, KCNJ8, KLF13, LAMP1, LAPTM5, LARS2, LBP, LCN2, LGALS1, LGALS3, LGALS9B, LRG1, LRRC58, LY6E, MEOX1, MGST2, MMP14, MMRN2, MYZAP, NARF, NDUFA13, NDUFC2, NEDD8, NME2, NNMT, NOTCH2, NPDC1, NRAS, ODF2L, PCBP1, PDE4B, PLOD1, PLSCR3, PLVAP, PSMA6, PSMB3, PSME1, RABAC1, RARRES2, RCN3, RGS16, RNASE4, RPL17, RPL7A, RPS10, RPS17, RPS18, RPS25, RPS6KA2, RPS9, SCN1B, SLC10A6, SLC31A2, SLC39A1, SLC45A3, SNRK, SOX18, STAB1, STMN1, STOM, STT3B, TAPBP, TF, TFF3, TFPI, THY1, TIMP1, TSPAN13, TUBB, USHBP1, VPS28, WFS1, XRCC5, YWHAE
Column: NIHMS1624031-supplement-1624031_Supp_Tab7.xlsx-Cluster_13-human_Lymphatic_vs_mouse_Lymphatic_-_R_0_72
Caption: type with those of the orthologous genes in the corresponding mouse type (Fig. ED11a, **Supplementary Table 7**)

Paper: PMC7704697 (part 1 of 30)
